Paper: PMC10643363 (part 11 of 13)
Source: Rummagene, which extracts columns of genes from supplementary tables. Genes are given as human symbols even where the study used another organism, and not in the table's order.

Column: 41467_2023_43123_MOESM4_ESM.xlsx-Supplementary_Data_30-Supplementary_Data_30_Full_list_of_prognostic_imageable_markers
Caption: abstracts, as well as the NIH Molecular Imaging and Contrast Agent Database (MICAD) comprising 453**1**  Supplementary Data 1-37
Genes (1115): AAK1, AARS1, AARS2, ABCB1, ABCB4, ABCB5, ABCC1, ABCC10, ABCC11, ABCC12, ABCC2, ABCC3, ABCC4, ABCC5, ABCC6, ABCC8, ABCC9, ABCG2, ABL1, ACAT1, ACAT2, ACBD3, ACE, ACHE, ACP3, ADAM17, ADCYAP1R1, ADORA1, ADORA2A, ADORA2B, ADRA1A, ADRA1B, ADRA1D, ADRA2A, ADRA2B, ADRA2C, ADRB1, ADRB2, ADRB3, AFP, AGER, AGT, AGTR1, AGTR2, AHR, AKT1S1, ALAD, ALB, ALCAM, ALDH1A1, ALK, ALOX12, ALPP, AMBP, AMHR2, ANPEP, ANTXR1, AOC3, APLNR, APP, AQP4, AR, ASGR1, ASGR2, ATP1A1, ATP1A2, ATP1A3, ATP1A4, ATP1B1, ATP1B2, ATP5F1A, ATP5F1B, ATP5F1C, ATP5F1D, ATP6AP2, ATP7B, ATR, AVPR1A, AVPR1B, AVPR2, B3GAT1, BACE1, BAX, BCHE, BCL2, BDKRB1, BDKRB2, BIRC5, BRD2, BRD3, BRD4, BRDT, BRS3, BSG, C1QBP, C3, CA1, CA2, CA4, CA9, CACNA1A, CACNA1B, CACNA1C, CACNA1D, CACNA1F, CACNA1S, CACNA2D1, CACNA2D2, CACNB1, CACNB2, CACNB3, CACNB4, CACNG8, CALCRL, CAMLG, CASK, CASP1, CASP10, CASP12, CASP14, CASP2, CASP3, CASP4, CASP5, CASP6, CASP7, CASP8, CASP9, CCKAR, CCKBR, CCR1, CCR5, CCR8, CD14, CD163, CD163L1, CD177, CD200R1, CD22, CD27, CD274, CD33, CD36, CD37, CD38, CD4, CD40, CD44, CD5, CD52, CD68, CD74, CD8A, CD8B, CDH1, CEACAM1, CEACAM16, CEACAM18, CEACAM19, CEACAM20, CEACAM21, CEACAM3, CEACAM4, CEACAM5, CEACAM6, CEACAM7, CEACAM8, CEP290, CGA, CGB2, CGB3, CGB5, CGB7, CGB8, CHKA, CHKB, CHRM1, CHRM2, CHRM3, CHRM4, CHRM5, CHRNA1, CHRNA10, CHRNA2, CHRNA3, CHRNA4, CHRNA5, CHRNA6, CHRNA7, CHRNA9, CHRNB1, CHRNB2, CHRNB4, CHRND, CHRNE, CHRNG, CIP2A, CKM, CLDN4, CLEC14A, CLN6, CNIH4, CNR1, CNR2, COMT, CPNE4, CPT1A, CPT1B, CPT1C, CPT2, CR2, CRCP, CRH, CRHR1, CRHR2, CSF1R, CSNK1A1, CSPG4, CTSB, CTSC, CTSK, CTSL, CTSS, CUBN, CX3CR1, CXCL8, CXCR1, CXCR3, CXCR4, CYP19A1, CYP1B1, CYP24A1, CYP3A4, CYP4A11, CYP4F2, CYP4F3, CYSLTR1, CYSLTR2, DARS1, DARS2, DCAF6, DCK, DDC, DEPTOR, DHDH, DLL4, DPP4, DRD1, DRD2, DRD3, DRD4, DRD5, EDA2R, EDNRA, EDNRB, EGFR, ELANE, EMCN, ENG, ENPP1, ENPP2, EPCAM, EPHB4, EPHX1, EPHX2, EPHX3, EPHX4, EPOR, EPRS1, EPX, ERBB2, ERBB3, ESR1, ESR2, EZH2, F13A1, F2R, F3, F7, FA2H, FAAH, FAP, FARS2, FARSA, FARSB, FAS, FASN, FGA, FGB, FGF1, FGF2, FGFBP3, FGFR1, FGFR2, FGFR3, FGG, FIBCD1, FLRT1, FLT1, FLT4, FN1, FOLH1, FOLR1, FOLR2, FOLR3, FPR1, FPR2, FPR3, FSHR, FTH1, FTL, FUT3, FUT4, GABARAP, GABBR1, GABBR2, GABRA1, GABRA2, GABRA3, GABRA4, GABRA5, GABRB1, GABRB2, GABRB3, GABRD, GABRE, GABRG1, GABRG2, GABRG3, GABRP, GABRQ, GABRR1, GABRR2, GABRR3, GALR3, GALT, GARS1, GC, GCG, GCK, GFAP, GGT1, GGT5, GGT6, GGT7, GGTLC1, GGTLC2, GGTLC3, GHR, GLB1, GLP1R, GLUL, GNRH1, GNRHR, GPA33, GPC3, GPER1, GRIA1, GRIA2, GRIA3, GRIA4, GRIK1, GRIK2, GRIN1, GRIN2A, GRIN2B, GRIN2C, GRIN2D, GRIN3A, GRIN3B, GRK3, GRM1, GRM2, GRM3, GRM4, GRM5, GRM6, GRM7, GRM8, GRPR, GSAP, GSK3A, GSK3B, GSTA1, GSTA2, GSTA3, GSTA4, GSTK1, GSTM1, GSTM2, GSTM3, GSTM4, GSTM5, GSTO1, GSTO2, GSTP1, GSTT2, GSTT2B, GSTT4, GSTZ1, GUCY2C, GUCY2D, GUSB, GYS1, GYS2, GZMB, H2AX, HARS1, HARS2, HBEGF, HCAR2, HCAR3, HCRTR1, HCRTR2, HDAC1, HDAC2, HDAC3, HDAC6, HDAC8, HIF1A, HK1, HK2, HLA-DRA, HLA-DRB1, HLA-DRB5, HMGCR, HNRNPA2B1, HP, HPGDS, HRH1, HRH2, HRH3, HRH4, HSD11B1, HSP90AA1, HSP90AB1, HSP90B1, HSPA12A, HSPA12B, HSPA13, HSPA14, HSPA1A, HSPA1B, HSPA1L, HSPA2, HSPA4, HSPA4L, HSPA5, HSPA6, HSPA8, HSPA9, HTR1B, HTR1D, HTR1E, HTR1F, HTR2A, HTR2B, HTR2C, HTR3A, HTR3B, HTR3C, HTR3E, HTR4, HTR5A, HTR6, HTR7, ICAM1, IDH1, IDO1, IFNAR1, IFNAR2, IFNGR1, IFNGR2, IGF1R, IGF2R, IL11RA, IL13RA2, IL1R1, IL1R2, IL2RA, IL2RB, IL2RG, IL6R, ILF3, INSR, IRAK4, ITGA1, ITGA10, ITGA11, ITGA2, ITGA2B, ITGA3, ITGA4, ITGA5, ITGA6, ITGA7, ITGA8, ITGA9, ITGAD, ITGAE, ITGAL, ITGAM, ITGAV, ITGAX, ITGB1, ITGB2, ITGB3, ITGB4, ITGB5, ITGB6, ITGB7, ITGB8, ITGBL1, ITPR1, ITPR2, ITPR3, KARS1, KCNA3, KDR, KISS1R, KIT, KL, KLK2, KLK3, KRT1, KRT10, KRT12, KRT13, KRT14, KRT15, KRT16, KRT17, KRT18, KRT19, KRT2, KRT20, KRT23, KRT24, KRT25, KRT27, KRT28, KRT3, KRT31, KRT32, KRT33A, KRT33B, KRT34, KRT36, KRT37, KRT38, KRT39, KRT4, KRT40, KRT5, KRT6A, KRT6B, KRT6C, KRT7, KRT71, KRT72, KRT73, KRT74, KRT75, KRT76, KRT77, KRT78, KRT79, KRT8, KRT80, KRT81, KRT82, KRT83, KRT84, KRT85, KRT86, KRT9, L1CAM, LAT, LDLR, LGALS1, LGALS3, LMNA, LOC102724197, LPL, LPO, LRP1, LRP2, LRRK2, LTB4R, LTB4R2, LTBR, LTC4S, MAOA, MAOB, MAP2K1, MAP2K2, MAP3K5, MAPK1, MAPKAP1, MAPT, MBP, MC1R, MC2R, MC3R, MC4R, MC5R, MCAM, MCHR1, MCHR2, MDM2, MED29, MET, MGLL, MGMT, MGST1, MGST2, MGST3, MLST8, MME, MMP1, MMP10, MMP11, MMP12, MMP13, MMP14, MMP15, MMP16, MMP17, MMP19, MMP2, MMP20, MMP21, MMP23B, MMP24, MMP25, MMP26, MMP27, MMP28, MMP3, MMP7, MMP8, MMP9, MPO, MRC1, MRC2, MRGPRD, MS4A1, MSLN, MTNR1A, MTNR1B, MTOR, MUC1, MUC12, MUC13, MUC15, MUC16, MUC17, MUC19, MUC2, MUC20, MUC21, MUC22, MUC3A, MUC4, MUC5AC, MUC5B, MUC6, MYH1, MYH10, MYH11, MYH13, MYH14, MYH15, MYH2, MYH3, MYH4, MYH6, MYH7, MYH7B, MYH8, MYH9, MYO10, MYO15A, MYO15B, MYO16, MYO18A, MYO18B, MYO19, MYO1A, MYO1B, MYO1C, MYO1D, MYO1E, MYO1F, MYO1G, MYO1H, MYO3A, MYO3B, MYO5A, MYO5B, MYO5C, MYO6, MYO7A, MYO7B, MYO9A, MYO9B, NARS1, NARS2, NCAM1, NCR2, NDUFA1, NDUFA10, NDUFA11, NDUFA12, NDUFA13, NDUFA2, NDUFA3, NDUFA5, NDUFA6, NDUFA7, NDUFA8, NDUFA9, NDUFAB1, NDUFB1, NDUFB10, NDUFB11, NDUFB2, NDUFB3, NDUFB4, NDUFB5, NDUFB6, NDUFB7, NDUFB8, NDUFB9, NDUFC1, NDUFC2, NDUFS1, NDUFS2, NDUFS3, NDUFS4, NDUFS5, NDUFS6, NDUFS7, NDUFS8, NDUFV1, NDUFV2, NDUFV3, NECAB2, NELL1, NGFR, NISCH, NLRP3, NMBR, NOD2, NOS1, NOS2, NOS3, NPFFR1, NPFFR2, NPR3, NPY, NPY1R, NPY4R, NPY5R, NR1H2, NR1H3, NR3C1, NR3C2, NRP1, NRP2, NT5E, NTRK1, NTRK2, NTRK3, NTSR1, NTSR2, NUCLEOLIN, OGA, OGFR, OGFRL1, OLR1, OPRD1, OPRK1, OPRL1, OPRM1, ORM1, OVGP1, OXT, OXTR, P2RX1, P2RX2, P2RX3, P2RX4, P2RX5, P2RX6, P2RX7, P2RY1, P2RY11, P2RY12, P2RY13, P2RY14, P2RY2, P2RY4, P2RY6, P2RY8, PARP1, PARP10, PARP11, PARP12, PARP14, PARP15, PARP16, PARP2, PARP3, PARP4, PARP6, PARP8, PARP9, PARS2, PCNA, PCSK6, PCYT1A, PCYT1B, PDCD1, PDE10A, PDE2A, PDE4A, PDE4B, PDE4C, PDE4D, PDE5A, PDE7A, PDGFRA, PDGFRB, PECAM1, PGF, PGP, PGR, PIK3C2A, PIK3C2B, PIK3C2G, PIK3C3, PIK3CA, PIK3CB, PIK3CD, PIK3CG, PIM1, PKM, PKN1, PKN2, PKN3, PLA2G4A, PLAT, PLAU, PLAUR, PLK1, PNOC, PPARA, PPARD, PPARG, PPP2R3B, PRDX1, PRKACA, PRKACB, PRKACG, PRKAR1A, PRKAR1B, PRKAR2A, PRKAR2B, PRKCA, PRKCB, PRKCD, PRKCE, PRKCG, PRKCH, PRKCI, PRKCQ, PRKCZ, PRKD1, PRKD2, PRKDC, PRLHR, PRLR, PRNP, PROKR1, PROM1, PRR5, PRR5L, PSCA, PTAFR, PTCH1, PTDSS1, PTDSS2, PTGDR, PTGDR2, PTGDS, PTGER1, PTGER2, PTGER3, PTGER4, PTGFR, PTGIR, PTGS1, PTGS2, PTK2, PTK7, PTPRC, RAMP1, RARA, REG3A, REN, RICTOR, ROS1, RPSA, RPTOR, RRM2, RXRA, RXRB, RXRG, RYR1, RYR3, S1PR1, S1PR2, SARS1, SARS2, SCARB1, SCN5A, SDC1, SELE, SELL, SELP, SERPINF2, SFTPA1, SFTPD, SHBG, SIGMAR1, SIRT1, SLC15A1, SLC15A2, SLC16A1, SLC16A10, SLC16A11, SLC16A12, SLC16A13, SLC16A14, SLC16A2, SLC16A3, SLC16A4, SLC16A5, SLC16A6, SLC16A7, SLC16A8, SLC16A9, SLC18A2, SLC18A3, SLC1A5, SLC22A13, SLC22A2, SLC22A5, SLC22A6, SLC22A7, SLC22A8, SLC22A9, SLC28A1, SLC28A2, SLC28A3, SLC29A1, SLC29A2, SLC29A3, SLC29A4, SLC2A1, SLC2A2, SLC2A3, SLC2A4, SLC2A5, SLC31A1, SLC34A2, SLC36A1, SLC36A2, SLC36A4, SLC3A2, SLC43A3, SLC44A1, SLC44A2, SLC44A3, SLC44A4, SLC44A5, SLC47A1, SLC5A2, SLC5A3, SLC5A5, SLC5A7, SLC6A1, SLC6A11, SLC6A12, SLC6A14, SLC6A2, SLC6A3, SLC6A4, SLC6A9, SLC7A10, SLC7A11, SLC7A5, SLC7A6, SLCO1A2, SLCO1B1, SLCO1B3, SLCO1C1, SLCO2A1, SLCO2B1, SLCO3A1, SLCO4A1, SLCO4C1, SLCO5A1, SLCO6A1, SNCA, SPON2, SRD5A1, SRD5A2, SRD5A3, SSTR1, SSTR2, SSTR3, SSTR5, ST3GAL5, STEAP1, STS, SULT1E1, SV2A, TAAR1, TAB1, TACR1, TACR2, TACR3, TARS1, TARS2, TAX1BP3, TBXA2R, TCN1, TCN2, TDO2, TELO2, TERT, TF, TFRC, TGFA, TGFB1, TGFB2, TGFB3, TIE1, TIFAB, TIPARP, TK1, TK2, TLR4, TLR5, TMEM97, TNC, TNF, TNFRSF10A, TNFRSF10B, TNFRSF10C, TNFRSF10D, TNFRSF11A, TNFRSF11B, TNFRSF12A, TNFRSF13B, TNFRSF13C, TNFRSF14, TNFRSF17, TNFRSF18, TNFRSF19, TNFRSF1A, TNFRSF1B, TNFRSF21, TNFRSF25, TNFRSF4, TNFRSF8, TNFSF13B, TNKS, TNKS2, TNN, TNR, TNXB, TOP1, TOP2A, TOP2B, TRAP1, TRH, TRPV1, TSHR, TSPAN8, TSPO, TTI1, TTR, TUBB3, TYMP, TYMS, UCK2, UTS2R, VAMP2, VCAM1, VCP, VDR, VEGFA, VEGFB, VEGFC, VEGFD, VIPR1, VIPR2, VLDLR, WDR48, XDH, YBX1, ZC3HAV1

Column: 41467_2023_43123_MOESM4_ESM.xlsx-Supplementary_Data_30-Unnamed_11
Caption: abstracts, as well as the NIH Molecular Imaging and Contrast Agent Database (MICAD) comprising 453**1**  Supplementary Data 1-37
Genes (1113): AAK1, AARS1, AARS2, ABCB1, ABCB4, ABCB5, ABCC1, ABCC10, ABCC11, ABCC12, ABCC2, ABCC3, ABCC4, ABCC5, ABCC6, ABCC8, ABCC9, ABCG2, ABL1, ACAT1, ACAT2, ACBD3, ACE, ACHE, ACP3, ADAM17, ADCYAP1R1, ADORA1, ADORA2A, ADORA2B, ADRA1A, ADRA1B, ADRA1D, ADRA2A, ADRA2B, ADRA2C, ADRB1, ADRB2, ADRB3, AFP, AGER, AGT, AGTR1, AGTR2, AHR, AKT1S1, ALAD, ALB, ALCAM, ALDH1A1, ALK, ALOX12, ALPP, AMBP, AMHR2, ANPEP, ANTXR1, AOC3, APLNR, APP, AQP4, AR, ASGR1, ASGR2, ATP1A1, ATP1A2, ATP1A3, ATP1A4, ATP1B1, ATP1B2, ATP5F1A, ATP5F1B, ATP5F1C, ATP5F1D, ATP6AP2, ATP7B, ATR, AVPR1A, AVPR1B, AVPR2, B3GAT1, BACE1, BAX, BCHE, BCL2, BDKRB1, BDKRB2, BIRC5, BRD2, BRD3, BRD4, BRDT, BRS3, BSG, C1QBP, C3, CA1, CA2, CA4, CA9, CACNA1A, CACNA1B, CACNA1C, CACNA1D, CACNA1F, CACNA1S, CACNA2D1, CACNA2D2, CACNB1, CACNB2, CACNB3, CACNB4, CACNG8, CALCRL, CAMLG, CASK, CASP1, CASP10, CASP14, CASP2, CASP3, CASP4, CASP5, CASP6, CASP7, CASP8, CASP9, CCKAR, CCKBR, CCR1, CCR5, CCR8, CD14, CD163, CD163L1, CD177, CD200R1, CD22, CD27, CD274, CD33, CD36, CD37, CD38, CD4, CD40, CD44, CD5, CD52, CD68, CD74, CD8A, CD8B, CDH1, CEACAM1, CEACAM16, CEACAM18, CEACAM19, CEACAM20, CEACAM21, CEACAM3, CEACAM4, CEACAM5, CEACAM6, CEACAM7, CEACAM8, CEP290, CGA, CGB2, CGB3, CGB5, CGB7, CGB8, CHKA, CHKB, CHRM1, CHRM2, CHRM3, CHRM4, CHRM5, CHRNA1, CHRNA10, CHRNA2, CHRNA3, CHRNA4, CHRNA5, CHRNA6, CHRNA7, CHRNA9, CHRNB1, CHRNB2, CHRNB4, CHRND, CHRNE, CHRNG, CIP2A, CKM, CLDN4, CLEC14A, CLN6, CNIH4, CNR1, CNR2, COMT, CPNE4, CPT1A, CPT1B, CPT1C, CPT2, CR2, CRCP, CRH, CRHR1, CRHR2, CSF1R, CSNK1A1, CSPG4, CTSB, CTSC, CTSK, CTSL, CTSS, CUBN, CX3CR1, CXCL8, CXCR1, CXCR3, CXCR4, CYP19A1, CYP1B1, CYP24A1, CYP3A4, CYP4A11, CYP4F2, CYP4F3, CYSLTR1, CYSLTR2, DARS1, DARS2, DCAF6, DCK, DDC, DEPTOR, DHDH, DLL4, DPP4, DRD1, DRD2, DRD3, DRD4, DRD5, EDA2R, EDNRA, EDNRB, EGFR, ELANE, EMCN, ENG, ENPP1, ENPP2, EPCAM, EPHB4, EPHX1, EPHX2, EPHX3, EPHX4, EPOR, EPRS1, EPX, ERBB2, ERBB3, ESR1, ESR2, EZH2, F13A1, F2R, F3, F7, FA2H, FAAH, FAP, FARS2, FARSA, FARSB, FAS, FASN, FGA, FGB, FGF1, FGF2, FGFBP3, FGFR1, FGFR2, FGFR3, FGG, FIBCD1, FLRT1, FLT1, FLT4, FN1, FOLH1, FOLR1, FOLR2, FOLR3, FPR1, FPR2, FPR3, FSHR, FTH1, FTL, FUT3, FUT4, GABARAP, GABBR1, GABBR2, GABRA1, GABRA2, GABRA3, GABRA4, GABRA5, GABRB1, GABRB2, GABRB3, GABRD, GABRE, GABRG1, GABRG2, GABRG3, GABRP, GABRQ, GABRR1, GABRR2, GABRR3, GALR3, GALT, GARS1, GC, GCG, GCK, GFAP, GGT1, GGT5, GGT6, GGT7, GGTLC1, GGTLC2, GGTLC3, GHR, GLB1, GLP1R, GLUL, GNRH1, GNRHR, GPA33, GPC3, GPER1, GRIA1, GRIA2, GRIA3, GRIA4, GRIK1, GRIK2, GRIN1, GRIN2A, GRIN2B, GRIN2C, GRIN2D, GRIN3A, GRIN3B, GRK3, GRM1, GRM2, GRM3, GRM4, GRM5, GRM6, GRM7, GRM8, GRPR, GSAP, GSK3A, GSK3B, GSTA1, GSTA2, GSTA3, GSTA4, GSTK1, GSTM1, GSTM2, GSTM3, GSTM4, GSTM5, GSTO1, GSTO2, GSTP1, GSTT2, GSTT2B, GSTT4, GSTZ1, GUCY2C, GUCY2D, GUSB, GYS1, GYS2, GZMB, H2AX, HARS1, HARS2, HBEGF, HCAR2, HCAR3, HCRTR1, HCRTR2, HDAC1, HDAC2, HDAC3, HDAC6, HDAC8, HIF1A, HK1, HK2, HLA-DRA, HLA-DRB1, HLA-DRB5, HMGCR, HNRNPA2B1, HP, HPGDS, HRH1, HRH2, HRH3, HRH4, HSD11B1, HSP90AA1, HSP90AB1, HSP90B1, HSPA12A, HSPA12B, HSPA13, HSPA14, HSPA1A, HSPA1B, HSPA1L, HSPA2, HSPA4, HSPA4L, HSPA5, HSPA6, HSPA8, HSPA9, HTR1B, HTR1D, HTR1E, HTR1F, HTR2A, HTR2B, HTR2C, HTR3A, HTR3B, HTR3C, HTR3E, HTR4, HTR5A, HTR6, HTR7, ICAM1, IDH1, IDO1, IFNAR1, IFNAR2, IFNGR1, IFNGR2, IGF1R, IGF2R, IL11RA, IL13RA2, IL1R1, IL1R2, IL2RA, IL2RB, IL2RG, IL6R, ILF3, INSR, IRAK4, ITGA1, ITGA10, ITGA11, ITGA2, ITGA2B, ITGA3, ITGA4, ITGA5, ITGA6, ITGA7, ITGA8, ITGA9, ITGAD, ITGAE, ITGAL, ITGAM, ITGAV, ITGAX, ITGB1, ITGB2, ITGB3, ITGB4, ITGB5, ITGB6, ITGB7, ITGB8, ITGBL1, ITPR1, ITPR2, ITPR3, KARS1, KCNA3, KDR, KISS1R, KIT, KL, KLK2, KLK3, KRT1, KRT10, KRT12, KRT13, KRT14, KRT15, KRT16, KRT17, KRT18, KRT19, KRT2, KRT20, KRT23, KRT24, KRT25, KRT27, KRT28, KRT3, KRT31, KRT32, KRT33A, KRT33B, KRT34, KRT36, KRT37, KRT38, KRT39, KRT4, KRT40, KRT5, KRT6A, KRT6B, KRT6C, KRT7, KRT71, KRT72, KRT73, KRT74, KRT75, KRT76, KRT77, KRT78, KRT79, KRT8, KRT80, KRT81, KRT82, KRT83, KRT84, KRT85, KRT86, KRT9, L1CAM, LAT, LDLR, LGALS1, LGALS3, LMNA, LPL, LPO, LRP1, LRP2, LRRK2, LTB4R, LTB4R2, LTBR, LTC4S, MAOA, MAOB, MAP2K1, MAP2K2, MAP3K5, MAPK1, MAPKAP1, MAPT, MBP, MC1R, MC2R, MC3R, MC4R, MC5R, MCAM, MCHR1, MCHR2, MDM2, MED29, MET, MGLL, MGMT, MGST1, MGST2, MGST3, MLST8, MME, MMP1, MMP10, MMP11, MMP12, MMP13, MMP14, MMP15, MMP16, MMP17, MMP19, MMP2, MMP20, MMP21, MMP23B, MMP24, MMP25, MMP26, MMP27, MMP28, MMP3, MMP7, MMP8, MMP9, MPO, MRC1, MRC2, MRGPRD, MS4A1, MSLN, MTNR1A, MTNR1B, MTOR, MUC1, MUC12, MUC13, MUC15, MUC16, MUC17, MUC19, MUC2, MUC20, MUC21, MUC22, MUC3A, MUC4, MUC5AC, MUC5B, MUC6, MYH1, MYH10, MYH11, MYH13, MYH14, MYH15, MYH2, MYH3, MYH4, MYH6, MYH7, MYH7B, MYH8, MYH9, MYO10, MYO15A, MYO15B, MYO16, MYO18A, MYO18B, MYO19, MYO1A, MYO1B, MYO1C, MYO1D, MYO1E, MYO1F, MYO1G, MYO1H, MYO3A, MYO3B, MYO5A, MYO5B, MYO5C, MYO6, MYO7A, MYO7B, MYO9A, MYO9B, NARS1, NARS2, NCAM1, NCR2, NDUFA1, NDUFA10, NDUFA11, NDUFA12, NDUFA13, NDUFA2, NDUFA3, NDUFA5, NDUFA6, NDUFA7, NDUFA8, NDUFA9, NDUFAB1, NDUFB1, NDUFB10, NDUFB11, NDUFB2, NDUFB3, NDUFB4, NDUFB5, NDUFB6, NDUFB7, NDUFB8, NDUFB9, NDUFC1, NDUFC2, NDUFS1, NDUFS2, NDUFS3, NDUFS4, NDUFS5, NDUFS6, NDUFS7, NDUFS8, NDUFV1, NDUFV2, NDUFV3, NECAB2, NELL1, NGFR, NISCH, NLRP3, NMBR, NOD2, NOS1, NOS2, NOS3, NPFFR1, NPFFR2, NPR3, NPY, NPY1R, NPY4R, NPY5R, NR1H2, NR1H3, NR3C1, NR3C2, NRP1, NRP2, NT5E, NTRK1, NTRK2, NTRK3, NTSR1, NTSR2, NUCLEOLIN, OGA, OGFR, OGFRL1, OLR1, OPRD1, OPRK1, OPRL1, OPRM1, ORM1, OVGP1, OXT, OXTR, P2RX1, P2RX2, P2RX3, P2RX4, P2RX5, P2RX6, P2RX7, P2RY1, P2RY11, P2RY12, P2RY13, P2RY14, P2RY2, P2RY4, P2RY6, P2RY8, PARP1, PARP10, PARP11, PARP12, PARP14, PARP15, PARP16, PARP2, PARP3, PARP4, PARP6, PARP8, PARP9, PARS2, PCNA, PCSK6, PCYT1A, PCYT1B, PDCD1, PDE10A, PDE2A, PDE4A, PDE4B, PDE4C, PDE4D, PDE5A, PDE7A, PDGFRA, PDGFRB, PECAM1, PGF, PGP, PGR, PIK3C2A, PIK3C2B, PIK3C2G, PIK3C3, PIK3CA, PIK3CB, PIK3CD, PIK3CG, PIM1, PKM, PKN1, PKN2, PKN3, PLA2G4A, PLAT, PLAU, PLAUR, PLK1, PNOC, PPARA, PPARD, PPARG, PPP2R3B, PRDX1, PRKACA, PRKACB, PRKACG, PRKAR1A, PRKAR1B, PRKAR2A, PRKAR2B, PRKCA, PRKCB, PRKCD, PRKCE, PRKCG, PRKCH, PRKCI, PRKCQ, PRKCZ, PRKD1, PRKD2, PRKDC, PRLHR, PRLR, PRNP, PROKR1, PROM1, PRR5, PRR5L, PSCA, PTAFR, PTCH1, PTDSS1, PTDSS2, PTGDR, PTGDR2, PTGDS, PTGER1, PTGER2, PTGER3, PTGER4, PTGFR, PTGIR, PTGS1, PTGS2, PTK2, PTK7, PTPRC, RAMP1, RARA, REG3A, REN, RICTOR, ROS1, RPSA, RPTOR, RRM2, RXRA, RXRB, RXRG, RYR1, RYR3, S1PR1, S1PR2, SARS1, SARS2, SCARB1, SCN5A, SDC1, SELE, SELL, SELP, SERPINF2, SFTPA1, SFTPD, SHBG, SIGMAR1, SIRT1, SLC15A1, SLC15A2, SLC16A1, SLC16A10, SLC16A11, SLC16A12, SLC16A13, SLC16A14, SLC16A2, SLC16A3, SLC16A4, SLC16A5, SLC16A6, SLC16A7, SLC16A8, SLC16A9, SLC18A2, SLC18A3, SLC1A5, SLC22A13, SLC22A2, SLC22A5, SLC22A6, SLC22A7, SLC22A8, SLC22A9, SLC28A1, SLC28A2, SLC28A3, SLC29A1, SLC29A2, SLC29A3, SLC29A4, SLC2A1, SLC2A2, SLC2A3, SLC2A4, SLC2A5, SLC31A1, SLC34A2, SLC36A1, SLC36A2, SLC36A4, SLC3A2, SLC43A3, SLC44A1, SLC44A2, SLC44A3, SLC44A4, SLC44A5, SLC47A1, SLC5A2, SLC5A3, SLC5A5, SLC5A7, SLC6A1, SLC6A11, SLC6A12, SLC6A14, SLC6A2, SLC6A3, SLC6A4, SLC6A9, SLC7A10, SLC7A11, SLC7A5, SLC7A6, SLCO1A2, SLCO1B1, SLCO1B3, SLCO1C1, SLCO2A1, SLCO2B1, SLCO3A1, SLCO4A1, SLCO4C1, SLCO5A1, SLCO6A1, SNCA, SPON2, SRD5A1, SRD5A2, SRD5A3, SSTR1, SSTR2, SSTR3, SSTR5, ST3GAL5, STEAP1, STS, SULT1E1, SV2A, TAAR1, TAB1, TACR1, TACR2, TACR3, TARS1, TARS2, TAX1BP3, TBXA2R, TCN1, TCN2, TDO2, TELO2, TERT, TF, TFRC, TGFA, TGFB1, TGFB2, TGFB3, TIE1, TIFAB, TIPARP, TK1, TK2, TLR4, TLR5, TMEM97, TNC, TNF, TNFRSF10A, TNFRSF10B, TNFRSF10C, TNFRSF10D, TNFRSF11A, TNFRSF11B, TNFRSF12A, TNFRSF13B, TNFRSF13C, TNFRSF14, TNFRSF17, TNFRSF18, TNFRSF19, TNFRSF1A, TNFRSF1B, TNFRSF21, TNFRSF25, TNFRSF4, TNFRSF8, TNFSF13B, TNKS, TNKS2, TNN, TNR, TNXB, TOP1, TOP2A, TOP2B, TRAP1, TRH, TRPV1, TSHR, TSPAN8, TSPO, TTI1, TTR, TUBB3, TYMP, TYMS, UCK2, UTS2R, VAMP2, VCAM1, VCP, VDR, VEGFA, VEGFB, VEGFC, VEGFD, VIPR1, VIPR2, VLDLR, WDR48, XDH, YBX1, ZC3HAV1

Column: 41467_2023_43123_MOESM4_ESM.xlsx-Supplementary_Data_31-Supplementary_Data_31_Ovarian_cancer_un-imageable_stage_markers
Caption: abstracts, as well as the NIH Molecular Imaging and Contrast Agent Database (MICAD) comprising 453**1**  Supplementary Data 1-37
Genes (69): AOC1, ATP5ME, C19orf33, CACYBP, CD74, CDC42EP5, CKB, CLIC3, CLU, COPS9, COXFA4L3, CP, CRYAB, CSTB, DAAM1, EIF1, EIF4EBP1, GPX3, GSDMD, HEBP2, HLA-C, HLA-DPA1, HLA-DRA, HLA-DRB1, HSPD1, HSPH1, IER3, ISG20, KRT10, LBH, LGALS1, MT-ATP6, MT1E, MT2A, NNMT, OST4, PSMB9, PSME2, RARRES1, RBIS, RPL22, RPL35A, RPL36, RPL36A, RPL37, RPL37A, RPL39, RPL41, RPLP1, RPLP2, RPS21, RPS23, RPS25, RPS28, S100P, SAA1, SAA2, SERF2, SERPINH1, SLC39A4, SLC40A1, SNRPF, SOX4, TMA7, TMSB10, TNFSF10, TPM4, UBL5, UPK1B

Column: 41467_2023_43123_MOESM4_ESM.xlsx-Supplementary_Data_31-Unnamed_1
Caption: abstracts, as well as the NIH Molecular Imaging and Contrast Agent Database (MICAD) comprising 453**1**  Supplementary Data 1-37
Genes (68): AOC1, ATP5ME, C19orf33, CACYBP, CD74, CDC42EP5, CKB, CLIC3, CLU, COPS9, COXFA4L3, CP, CRYAB, CSTB, DAAM1, EIF1, EIF4EBP1, GPX3, GSDMD, HEBP2, HLA-C, HLA-DPA1, HLA-DRA, HLA-DRB1, HSPD1, HSPH1, IER3, ISG20, KRT10, LBH, LGALS1, MT1E, MT2A, NNMT, OST4, PSMB9, PSME2, RARRES1, RBIS, RPL22, RPL35A, RPL36, RPL36A, RPL37, RPL37A, RPL39, RPL41, RPLP1, RPLP2, RPS21, RPS23, RPS25, RPS28, S100P, SAA1, SAA2, SERF2, SERPINH1, SLC39A4, SLC40A1, SNRPF, SOX4, TMA7, TMSB10, TNFSF10, TPM4, UBL5, UPK1B

Column: 41467_2023_43123_MOESM4_ESM.xlsx-Supplementary_Data_31-Unnamed_12
Caption: abstracts, as well as the NIH Molecular Imaging and Contrast Agent Database (MICAD) comprising 453**1**  Supplementary Data 1-37
Genes (57): ADAR, AGR3, B2M, BST2, CCN1, CCN2, COX7C, EIF2AK2, ENO1, ERP27, FLNA, FOLR1, FXYD3, GAPDH, HLA-B, HSP90B1, HSPA5, ID1, IFI27, IFI35, IFI6, IFIT1, IFIT3, IFITM1, IGFBP2, ISG15, LY6E, LYPD2, MIF, MMP7, MT-ND2, MUC1, MX1, MYL9, NICOL1, OAS1, PARP14, PGK1, PLAAT4, PTDSS2, RARRES1, RNASET2, RPL38, RRAS, S100A4, S100A8, S100A9, SAMD9, SDF2L1, SHISA5, STAT1, TAGLN, TFPI2, TPPP3, TXNIP, UPK2, XAF1

Column: 41467_2023_43123_MOESM4_ESM.xlsx-Supplementary_Data_31-Unnamed_13
Caption: abstracts, as well as the NIH Molecular Imaging and Contrast Agent Database (MICAD) comprising 453**1**  Supplementary Data 1-37
Genes (56): ADAR, AGR3, B2M, BST2, CCN1, CCN2, COX7C, EIF2AK2, ENO1, ERP27, FLNA, FOLR1, FXYD3, GAPDH, HLA-B, HSP90B1, HSPA5, ID1, IFI27, IFI35, IFI6, IFIT1, IFIT3, IFITM1, IGFBP2, ISG15, LY6E, LYPD2, MIF, MMP7, MUC1, MX1, MYL9, NICOL1, OAS1, PARP14, PGK1, PLAAT4, PTDSS2, RARRES1, RNASET2, RPL38, RRAS, S100A4, S100A8, S100A9, SAMD9, SDF2L1, SHISA5, STAT1, TAGLN, TFPI2, TPPP3, TXNIP, UPK2, XAF1

Column: 41467_2023_43123_MOESM4_ESM.xlsx-Supplementary_Data_31-Unnamed_24
Caption: abstracts, as well as the NIH Molecular Imaging and Contrast Agent Database (MICAD) comprising 453**1**  Supplementary Data 1-37
Genes (433): AAMDC, ACTN4, ADGRE5, ADGRF1, ADGRG1, ADIRF, AGR3, AHR, AIF1L, AKAP12, AKR1A1, ALCAM, ANAPC11, ANKRD65, ANXA1, ANXA4, AOC1, APLP2, APP, ARMCX3, ARMCX6, ATP5IF1, ATP6V0B, B4GALT5, BAG1, BAX, BCAM, BHLHE41, BMP7, BNIP3, BORCS8, BRD2, BRI3, BRK1, BSG, C19orf33, C19orf53, C1orf116, C3, CALM3, CAPG, CAPS, CARM1, CAST, CAVIN3, CBX6, CCN3, CCND1, CCNI, CD24, CD55, CD59, CD63, CD81, CD82, CDH6, CEACAM6, CERS4, CFB, CFI, CHCHD10, CIB1, CLDN6, CLIC3, CLU, CNN3, COL18A1, COPE, COX4I1, COX6B1, CPVL, CRABP2, CRACR2B, CRB3, CRIP1, CRISP3, CRYAB, CSDE1, CSRP1, CST3, CST6, CSTB, CTSL, CYBA, CYC1, CYREN, CYTH2, DAAM1, DCDC2, DCXR, DDR1, DDRGK1, DDX49, DEFB1, DHRS9, DMKN, DNAJB1, DNAJB13, DSTN, ECHS1, EDF1, EGLN3, EGR1, EIF1B, EIF3G, EIF3K, EIF5, EIF6, ELF3, EMP2, ENO1, EPCAM, ERO1A, ESPN, EZR, FABP3, FAM174C, FCGRT, FHL2, FKBP8, FLNB, FLOT1, FN1, FOS, FTH1, FTL, FUT3, FXYD3, GADD45GIP1, GALNT3, GAPDH, GAS6, GJB2, GLUL, GNAI2, GNAI3, GNG5, GPRC5A, GPRC5C, GPX3, GSN, GSS, GTSF1, GUK1, H1-2, HINT1, HLA-DRB5, HM13, HMGB1, HMGN1, HNRNPU, HNRNPUL1, HSP90AA1, HSP90B1, HSPB1, HTATIP2, ICAM1, ICAM4, IER2, IER3, IFI27, IFITM2, IGF2BP2, IGF2BP3, IGFBP2, IL4I1, IRF3, ISG20, ITGB6, ITM2B, ITM2C, JPT1, JUN, JUNB, JUND, KIF1A, KLF6, KLK10, KLK5, KLK6, KRT13, KRT15, KRT16, KRT17, KRT18, KRT4, KXD1, LACTB2, LAMB2, LAMTOR2, LAMTOR4, LAMTOR5, LAPTM4B, LCN2, LDHA, LDHB, LGALS9, LIMCH1, LMNA, LMO4, LRG1, LSM4, LSR, LTBP4, LY6D, LY6E, LYPD1, LYPD6B, MACROD2, MAL, MAL2, MAMSTR, MAP4, MARCO, MDK, MET, MFAP2, MICOS13, MMP23B, MORF4L2, MRPL34, MRPS15, MRPS18A, MRPS21, MRPS6, MRPS7, MSLN, MT-ND5, MTPN, MUC1, MUC4, MX1, MYH14, MYL9, NAA20, NAPRT, NBEAL2, NDRG1, NDUFA11, NDUFA13, NDUFA5, NDUFAF6, NDUFB7, NDUFC2, NDUFV2, NECTIN2, NIBAN1, NLRP2, NMU, NNMT, NOP53, NR2F6, NT5C, OAZ1, OBSL1, P2RY6, P4HB, PAFAH1B3, PAX8, PDCD5, PDIA6, PDLIM1, PDLIM4, PDZK1IP1, PET100, PFKP, PGAM1, PGLS, PHACTR4, PHLDA3, PKM, PLAAT4, PLD3, PMEPA1, PNRC1, POLR2L, PON2, PPA1, PPDPF, PPIA, PPIB, PPL, PPP1CA, PPP1R15A, PRDX1, PRDX5, PRKCSH, PRKD2, PRSS23, PSAP, PSMB1, PSMC5, PTP4A3, PTPRF, RAB25, RAB8A, RAD23A, RAMP1, RAPGEF3, RASSF7, RBM8A, RBP1, REEP3, RESF1, REX1BD, RFXANK, RHOA, RHOD, RHOU, RHPN2, RND3, RPL11, RPL13A, RPL14, RPL18, RPL18A, RPL28, RPL29, RPL32, RPL36, RPL36A, RPL5, RPS11, RPS16, RPS19, RPS28, RPS5, RPS8, RPSA, RRAS, RTN4, S100A11, S100A8, S100A9, SAA1, SACK1A, SAMHD1, SCEL, SCGB2A1, SCP2, SEC11A, SECTM1, SELENOS, SELENOW, SERBP1, SERINC2, SFN, SFTA2, SH3BGRL3, SH3GLB1, SHISA5, SLC16A3, SLC34A2, SLC39A4, SLC40A1, SLC44A2, SLK, SMARCA4, SMARCC1, SNAPC2, SNCG, SNRPA1, SOD2, SPCS2, SPECC1, SPOCK2, SPTBN1, SRM, SRSF9, SSBP1, SSPN, SSU72, STING1, STMN1, STX10, SUMO2, SUPT5H, SYT8, TACSTD2, TCEAL8, TCEAL9, TEN1, TGM1, TIMP1, TM7SF2, TMA7, TMBIM6, TMC4, TMED10, TMEM147, TMEM160, TMEM176A, TMEM176B, TMEM238, TMEM41A, TMPRSS4, TNFSF10, TNNC1, TNNT1, TNNT2, TPI1, TPM4, TRAM1, TRIR, TSPAN1, TSPAN12, TUBA4A, TUBB, TUBB4B, UBA52, UBE2H, UBL5, UPK2, UPP1, UQCRH, USF2, VAPA, VPS37B, VSTM2L, WASL, WDR45B, WDR83OS, WFDC2, XBP1, XDH, YBX1, YIPF2, ZFP36L2, ZNF428, ZNF593, ZNF644, ZNF787, ZNHIT1

Column: 41467_2023_43123_MOESM4_ESM.xlsx-Supplementary_Data_31-Unnamed_25
Caption: abstracts, as well as the NIH Molecular Imaging and Contrast Agent Database (MICAD) comprising 453**1**  Supplementary Data 1-37
Genes (431): AAMDC, ACTN4, ADGRE5, ADGRF1, ADGRG1, ADIRF, AGR3, AHR, AIF1L, AKAP12, AKR1A1, ALCAM, ANAPC11, ANKRD65, ANXA1, ANXA4, AOC1, APLP2, APP, ARMCX3, ARMCX6, ATP5IF1, ATP6V0B, B4GALT5, BAG1, BAX, BCAM, BHLHE41, BMP7, BNIP3, BORCS8, BRD2, BRI3, BRK1, BSG, C19orf33, C19orf53, C1orf116, C3, CALM3, CAPG, CAPS, CARM1, CAST, CAVIN3, CBX6, CCN3, CCND1, CCNI, CD24, CD55, CD59, CD63, CD81, CD82, CDH6, CEACAM6, CERS4, CFB, CFI, CHCHD10, CIB1, CLDN6, CLIC3, CLU, CNN3, COL18A1, COPE, COX4I1, COX6B1, CPVL, CRABP2, CRACR2B, CRB3, CRIP1, CRISP3, CRYAB, CSDE1, CSRP1, CST3, CST6, CSTB, CTSL, CYBA, CYC1, CYREN, CYTH2, DAAM1, DCDC2, DCXR, DDR1, DDRGK1, DDX49, DEFB1, DHRS9, DMKN, DNAJB1, DNAJB13, DSTN, ECHS1, EDF1, EGLN3, EGR1, EIF1B, EIF3G, EIF3K, EIF5, EIF6, ELF3, EMP2, ENO1, EPCAM, ERO1A, ESPN, EZR, FABP3, FAM174C, FCGRT, FHL2, FKBP8, FLNB, FLOT1, FN1, FOS, FTH1, FTL, FUT3, FXYD3, GADD45GIP1, GALNT3, GAPDH, GAS6, GJB2, GLUL, GNAI2, GNAI3, GNG5, GPRC5A, GPRC5C, GPX3, GSN, GSS, GTSF1, GUK1, H1-2, HINT1, HLA-DRB5, HM13, HMGB1, HMGN1, HNRNPU, HNRNPUL1, HSP90AA1, HSP90B1, HSPB1, HTATIP2, ICAM1, ICAM4, IER2, IER3, IFI27, IFITM2, IGF2BP2, IGF2BP3, IGFBP2, IL4I1, IRF3, ISG20, ITGB6, ITM2B, ITM2C, JPT1, JUN, JUNB, JUND, KIF1A, KLF6, KLK10, KLK5, KLK6, KRT13, KRT15, KRT16, KRT17, KRT18, KRT4, KXD1, LACTB2, LAMB2, LAMTOR2, LAMTOR4, LAMTOR5, LAPTM4B, LCN2, LDHA, LDHB, LGALS9, LIMCH1, LMNA, LMO4, LRG1, LSM4, LSR, LTBP4, LY6D, LY6E, LYPD1, LYPD6B, MACROD2, MAL, MAL2, MAMSTR, MAP4, MARCO, MDK, MET, MFAP2, MICOS13, MMP23B, MORF4L2, MRPL34, MRPS15, MRPS18A, MRPS21, MRPS6, MRPS7, MSLN, MTPN, MUC1, MUC4, MX1, MYH14, MYL9, NAA20, NAPRT, NBEAL2, NDRG1, NDUFA11, NDUFA13, NDUFA5, NDUFAF6, NDUFB7, NDUFC2, NDUFV2, NECTIN2, NIBAN1, NLRP2, NMU, NNMT, NOP53, NR2F6, NT5C, OAZ1, OBSL1, P2RY6, P4HB, PAFAH1B3, PAX8, PDCD5, PDIA6, PDLIM1, PDLIM4, PDZK1IP1, PET100, PFKP, PGAM1, PGLS, PHACTR4, PHLDA3, PKM, PLAAT4, PLD3, PMEPA1, PNRC1, POLR2L, PON2, PPA1, PPDPF, PPIA, PPIB, PPL, PPP1CA, PPP1R15A, PRDX1, PRDX5, PRKCSH, PRKD2, PRSS23, PSAP, PSMB1, PSMC5, PTP4A3, PTPRF, RAB25, RAB8A, RAD23A, RAMP1, RAPGEF3, RASSF7, RBM8A, RBP1, REEP3, RESF1, REX1BD, RFXANK, RHOA, RHOD, RHOU, RHPN2, RND3, RPL11, RPL13A, RPL14, RPL18, RPL18A, RPL28, RPL29, RPL32, RPL36, RPL36A, RPL5, RPS11, RPS16, RPS19, RPS28, RPS5, RPS8, RPSA, RRAS, RTN4, S100A11, S100A8, S100A9, SAA1, SACK1A, SAMHD1, SCEL, SCGB2A1, SCP2, SEC11A, SECTM1, SELENOS, SELENOW, SERBP1, SERINC2, SFN, SFTA2, SH3BGRL3, SH3GLB1, SHISA5, SLC16A3, SLC34A2, SLC39A4, SLC40A1, SLC44A2, SLK, SMARCA4, SMARCC1, SNAPC2, SNCG, SNRPA1, SPCS2, SPECC1, SPOCK2, SPTBN1, SRM, SRSF9, SSBP1, SSPN, SSU72, STING1, STMN1, STX10, SUMO2, SUPT5H, SYT8, TACSTD2, TCEAL8, TCEAL9, TEN1, TGM1, TIMP1, TM7SF2, TMA7, TMBIM6, TMC4, TMED10, TMEM147, TMEM160, TMEM176A, TMEM176B, TMEM238, TMEM41A, TMPRSS4, TNFSF10, TNNC1, TNNT1, TNNT2, TPI1, TPM4, TRAM1, TRIR, TSPAN1, TSPAN12, TUBA4A, TUBB, TUBB4B, UBA52, UBE2H, UBL5, UPK2, UPP1, UQCRH, USF2, VAPA, VPS37B, VSTM2L, WASL, WDR45B, WDR83OS, WFDC2, XBP1, XDH, YBX1, YIPF2, ZFP36L2, ZNF428, ZNF593, ZNF644, ZNF787, ZNHIT1
